Paper: PMC8191505
Source: Rummagene, which extracts columns of genes from supplementary tables. Genes are given as human symbols even where the study used another organism, and not in the table's order.

Column: Data_Sheet_1.docx-1-MicroRNA
Caption: models used for GMDR linear regression on SE yielded non-significant results (p > 0.05, **Supplementary Table 1**)  Click here for additional data file
Genes (5): DUSP8, MAPK1, PIK3R1, PTPN5, SLITRK1

Column: Data_Sheet_1.docx-1-hsa-miR-17-5p
Caption: models used for GMDR linear regression on SE yielded non-significant results (p > 0.05, **Supplementary Table 1**)  Click here for additional data file
Genes (5): GRIA1, MAPK12, PTPRD, STAT3, ZFYVE9
